Source: Rummagene, which extracts columns of genes from supplementary tables. Genes are given as human symbols even where the study used another organism, and not in the table's order.

Genes (244): SNX9 ZCRB1 PAGE4 BIN2 MAGEA11 WASF3 CAVIN3 CIRBP HCN1 BAG3 KCNN4 CASQ1 MYPN GUCD1 APBB1 CXCL16 FRMD8 ARHGDIA MYLK GSS HNRNPC P2RY6 NUDT21 GFUS CORO1B WASF2 ZNF580 ABHD5 MIIP QPRT API5 SHMT1 SNX3 UQCRH IRF2BP2 FRS2 LIMS1 UBL7 XAGE2 TFPT CYB5R3 TTC5 TRMT13 AAMP MAP1A RCVRN LRRC39 SEC31A GSTA2 ANXA10 EHD1 DR1 HNRNPAB AKR1A1 SEPTIN4 MTMR7 MYF5 SRSF7 STX8 NFKBIB ZNF746 BCL7B ARHGEF16 ADH5 CCDC97 KEAP1 LETM2 CALML3 MTCP1 EFHD1 LGALS4 ZKSCAN4 PBK SULT2B1 IL21 LIMCH1 RBM3 FGD2 MTERF4 ACY1 ALOX15B CHORDC1 OPLAH SMAD1 PAF1 CIAPIN1 CMTM3 BMERB1 AP1AR HINT1 GPA33 MRAP2 G6PD PPP2R2D DPP3 LARP7 HINFP BLOC1S4 SGF29 ANAPC15 ALDH7A1 TCP10L SCYL3 ERP27 SCOC TIPARP NNMT ACADVL APOBEC1 THEM5 HMBS PCSK2 TIMM8A GPS1 SLA2 LRATD1 PRAM1 IFIH1 DOK2 PSME1 IAH1 SUPT5H NUDCD1 SLC7A6OS POLR1H LXN HSPA13 RGS19 CABP1 NUDT16 PPP2R3C PSMA5 AKR7A2 C4orf33 TNS2 WASHC3 PCYT1B FARSB KIF25 CAP2 CHRNA7 NAT1 TMEM44 ALDOC CHAMP1 MPRIP COL14A1 AGTR1 TRIM28 C1QTNF4 TMEM120A ADPRHL1 PRDX4 RABGGTB TLE5 RASSF3 ARPC5 IRS1 ZNF677 DHX32 MTUS1 TRAFD1 MRI1 MCM6 BOP1 HMOX2 DCX ECE2 GDI1 RBM46 TSPAN10 CDCA3 SEPTIN9 DCK XRCC4 ACCS PLCD4 CCDC102A NOL3 UAP1 FAM131C GPHN ABLIM3 DNAJA1 IRF2BP1 CENPC PAPSS1 ALG8 THOP1 PCP4L1 MARCKSL1 SH3BGR ARIH2 KCTD7 URI1 CDO1 ILRUN INTS4 UBE2R2 SNX16 GCNA SHTN1 SLC35H1 PNP TJP1 PNMA2 EAF1 PLEKHA4 PICK1 ABHD6 LGALS1 ATG12 LYN SRSF6 TMEM52B NUCLEOLIN BCL3 OSCP1 HEYL ALDH1L1 GID8 MVP CDC34 PCP2 CFL1 ASAP2 MRPL1 PARP1 HSD17B8 DOK1 TRIM7 RWDD1 FNBP4 SRSF11 CIAO1 MUC20 RASGRP3 WDR55 MAPK11 FETUB PTEN DLG3 ZYX PTP4A1
Column: mmc2.xlsx-Sheet1-Supplemental_Table_2_Z-scores_of_suspected_targets_of_autoreactive_IgM_shown_in_Figure_2
Caption: the identification of 260 candidate autoantigens uniquely linked to COVID ICU patients (Figure 2A; **Table S2**)  Table S2. Describing Z scores of suspected targets of auto-reactive IgM that are unique to severe COVID-19 shown in Figure 2 can be accessed through Mendeley Data athttps://data.mendeley.com/datasets/k33vwbdfsn/3

Paper: PMC8160082
